Paper: PMC10800183
Gene lists read by software from the paper's tables and supplementary files (Rummagene). Names were converted to human gene symbols, whatever the organism studied; row order is not kept.

Column: JVIM-38-417.nxml-TABLE_1-Gene
Genes (25): NR1I2, APOE, NPC1, APOA1, SCARB1, SLC10A2, MTTP, SLC23A2, PLTP, GSTO2, SLC23A1, GSTO1, LPL, CYP4F2, CYP3A4, ABCA1, TTPA, ABCB1, LDLR, CETP, CD36, AFM, NPC2, ABCG1, HP
